Paper: PMC8252845 (part 10 of 57)
Gene lists read by software from the paper's tables and supplementary files (Rummagene). Names were converted to human gene symbols, whatever the organism studied; row order is not kept.

Column: mmc5.xlsx-TotalGO-Unnamed_43
Caption: Multimedia component 5
Genes (800): ITGB8, PTX3, CCNB1, PDGFRA, PAX8, GLI3, PALS1, PRKCZ, TUSC2, AKT3, MYCN, PKD2, PITX1, NBN, UBE2C, EGLN3, CDC25A, IGF1, SMAD5, NR2E1, NPC1, TICAM1, TIMP1, ABL1, ACKR3, UBQLN1, SPI1, RAB5A, ILK, HDAC8, FADD, SAPCD2, GAPDH, BMPR1B, RASA1, MAP3K5, CTNNB1, ATG7, EDN1, TOPORS, FGFR2, CD93, ESR1, CUL2, KSR1, SPAG9, CTHRC1, DLL1, CLU, IRF9, STC2, RAB1A, SNAI1, PRDM1, ATM, APOE, CASP8AP2, KAT2B, AMOT, MTA1, CRKL, LIMK1, S100B, COL1A1, SNAI2, SLC2A1, MEN1, MMP3, TCF3, HOXC13, DAPK2, LIF, CEBPB, NAMPT, OSTF1, ATG4A, IL1B, CTNNBIP1, PTGER4, IGF2, CD40, TLR2, HMGCR, RHOB, TEX261, JUNB, SPRED1, CAB39, AGTR1, CLDN1, TET1, TJP1, ERBB2, MMP7, TNFSF13, CSF1, TBK1, MXI1, RB1, JAZF1, CDC42, RYR3, BGLAP, IQGAP1, NEFL, UBA7, RHEB, NCOA3, CYP7A1, MMP15, SKI, ITGB1, PRKG1, DLL4, QKI, INPP5J, KMT5A, IMPDH1, PDCD10, FZD5, IGFBP2, ERN1, SOCS1, DYRK1A, APOB, NLRC5, CXCL2, PIK3CB, DKK1, ERBB4, PIK3R1, COMMD1, SSX2IP, LRP6, IL10RA, NOTCH3, S1PR1, ANXA1, NODAL, CTNND1, WNT4, SNCA, SLC6A3, ADAM10, THRB, ZFPM2, NEDD9, GSTP1, BBC3, PTPRD, STX1A, PROX1, SUFU, TRAK1, SETDB1, ANK3, RHOA, NLK, SP7, HDAC2, SMAD2, PRKACB, SULT1A1, ACVR1B, UBE2A, ZEB1, DNM1L, PLCXD3, SMAD7, CARD10, VCAN, PLAUR, PRKAB1, CSF1R, FKBP1B, ANAPC1, TFPI, ARPC3, WWP1, DDIT4, CCN1, FGFR1, LAMC1, RAB13, CXCL12, RAB11FIP1, CDK8, SEMA4D, GMNN, CHEK1, MAD2L1, BMF, DERL1, FOXA1, CEP41, MDM2, PARD6A, TNFSF12, MMP14, MAPK14, MYLK, ANG, ACSL1, SOX9, PRKCE, TRIM11, HRAS, SAMHD1, TXN2, PROP1, NRAS, ID2, LLGL1, CNR1, ARPC5, MEF2C, NOTCH2, P4HB, KLF2, HUWE1, ELN, SOD1, CAMK2D, ERCC2, FOXO4, BID, THBS1, SMAD4, MAP2K7, CLOCK, PLXNB1, MED13, CDK2, MTOR, TRIB3, PROS1, MASTL, NR3C1, LDHA, PURA, AGO2, NET1, RAP2A, ADAMTS9, FOXE1, HNRNPD, STAT5B, CORO1A, ULK1, MECOM, WNT3A, ATXN1, HIF1A, GLI1, PAX6, CDK1, MAP2K3, JUN, ZFP36, KDM5B, TBC1D8B, CCNT2, IL12RB2, ARIH2, IL12A, MYC, USF2, ADCY6, FBXW7, HNF4A, MEIS1, TGFB3, CCNA2, ABCB1, FXN, RORA, TNFRSF11A, ARHGDIB, PON1, WNK1, NTRK3, BCL2, TBPL1, IL6R, FHIT, RAB10, CPD, TP73, PRDX3, TTK, TNF, RAP1B, DUSP1, IKBKB, BAX, FURIN, TSPAN14, PRKAR1A, DICER1, TNFSF10, NCSTN, MYB, STAT1, PICALM, ARID1A, RPL11, CTCF, NOX4, PSMA3, UBE2I, NR1H4, PIK3CD, PPARA, SMAD1, RDX, HIF1AN, ELF5, LEF1, REPIN1, CARM1, NEDD4L, CDH1, TLR3, FANCA, USP14, PAK2, DUSP2, SPP1, SIRT2, FASLG, MMP24, VAV3, MAP2K1, RTN4, GRB2, NOD2, AMFR, PDGFRB, NPTX1, CDK16, BCL6, TRIM32, PTPN2, JAG1, SOX4, LTF, MAPK9, EPHA2, NPAS3, RUNX3, PIK3CG, SKP2, AXL, RAB27A, NFKBIA, GJA1, INPP5A, PPIF, DEFB4B, PTGS2, BECN1, MET, DMD, DNMT1, AKT2, IRS2, RIN2, EGLN1, ARID2, IL10, YOD1, TGFB2, EZH2, COL1A2, TIMP2, LPL, OXTR, SOCS4, PTCH1, PIEZO1, IRAK1, ABCC2, PDGFB, FOXG1, NR4A3, FKBP5, GDNF, PLOD3, KLF11, ITGB3, PTPN11, KDM6B, MEF2D, CDK19, DGUOK, COTL1, PPP1CC, MAP4K3, RAD50, PIK3R3, SFPQ, FGFRL1, FMOD, E2F1, GADD45A, PPARG, FAF1, TF, FMR1, RBBP4, KRAS, CCND2, PTTG1, PRMT5, BMP2, DIO1, TAB3, DAXX, IFNB1, CDC7, SEC24D, HBP1, CASR, IL4, PTK2, HDAC4, TAX1BP1, BIK, FLOT1, L1CAM, AURKB, FRZB, NCOR2, ADCY9, CDH2, FGFR3, UBE2N, SDC1, ATP5F1B, CD276, EEF2K, ALDH5A1, TCF21, CCL22, JPH2, CYLD, DLC1, TERF1, HSPA1B, ALCAM, PRKCD, KIT, CCNG1, CRIP2, SOCS3, MICA, ANGPTL4, LAMP1, SGPL1, SLC7A5, JAK1, KLK6, GFRA3, NFIB, KIDINS220, SOX2, MECP2, SRR, ANLN, MCL1, FGF7, ERBB3, CXCL10, HSPA8, MAP3K10, POR, JCHAIN, CRTC1, CDKN2A, TNFRSF12A, ARL6IP5, TBXT, UHRF1, SYT1, SFRP1, SMO, ROBO1, RASSF2, HOXB7, RAF1, COL4A1, NFKB1, NTF3, IL6, CCR1, HMGB2, SRF, NANOG, KCNN4, KDM2B, PSME3, TNIP2, DNAJC27, MPL, CENPF, JUND, RERE, COL3A1, STAT3, CYP19A1, SPARC, GPC3, ABCA1, RND3, USP13, TSG101, PPARGC1A, SAP30L, FOS, CAPN6, CBL, ATR, CDK4, AKT1, CDKN1A, PGRMC1, HMOX1, CAMK2G, TRAF2, UQCRFS1, FOXO3, LIN28A, ARL2, TBXA2R, EEF1A2, YES1, REL, RAB1B, SMARCC1, JMY, SH3PXD2A, HOXB8, EN2, RASGRP1, ABCG2, NTRK2, TRAF3, KIF23, SPRY2, SREBF1, XIAP, S100A9, BMP6, MAP3K7, FOXO1, TSHZ3, CHGA, DVL1, PIK3C2A, CYBB, SMAD3, MALT1, IL11, S100A8, GNAI2, CASP3, PLK1, RECK, CYP11B2, DOCK7, NKX3-1, EGFR, INPP5D, MYO10, NR0B1, RBL2, BCL10, GNAI3, DAPK1, TAF10, ASF1B, TNFAIP1, RASSF5, ITGA5, HES1, GCM1, TIMP3, TP63, PDCD4, RAC1, JADE1, LGR4, BRCA2, PTK2B, MAPK8, CCL1, BMP7, IL18, ICAM1, MAPK3, POLE3, SHC1, FOXP1, FASTK, PTPN9, CCND1, PSMD10, CASP8, ANGPTL1, ID1, KLF13, VEGFC, SMURF1, HOXA7, RAD51, TIAM1, EGR2, CAV1, INHBB, HLA-G, MAZ, RPS7, TWIST1, APC, SLC11A2, BCL2L2, METTL3, DDAH1, N4BP1, APP, CBLB, AGO4, ZFYVE9, LRP1, WNT7A, RNF43, HK2, TRAF6, TAF5L, MAP3K9, NOS3, MYH9, CKB, HMGA2, ARHGAP5, CLTC, CREB1, RELA, CACNB3, CCR6, COPS5, RGS2, CHUK, TRIM71, EP300, PGR, STAT5A, STAT6, IL13, HOXB5, RXRA, TP53, ACVR1, FGF2, DNMT3A, PRKD1, BASP1, CXCR4, MCC, CCNT1, BTG2, SNAP25, SP1, RPTOR, ABCB11, TPM1, STMN1, HMGB1, TRIM24, TNFAIP3, VMP1, LIN7C, ATG5, CCL7, RCOR1, YY1, MSH2, PTEN, ITCH, SDCBP, HERC4, PPP2R1B, NF1, LCOR, PDGFA, PIK3C2B, MLH1, CCNE1, PDGFC, PHLPP2, XPA, ACTB, SRC, PIK3CA, EIF4G1, PLXNC1, ITGA11, ST7L, GATA3, ENG, HDAC1, CDC27, FCGR2B, IRF7, MYD88, PAK1, PIAS3, TLR4, BNIP3L, XBP1, DHFR, IL33R, BMPR2, MCM2, ITPR1, TCF7, BRCA1, KDR, EGF, RASSF8, TGM2, SCARB1, CUL5, BNIP3, COPS6, TM6SF1, TGFBR2, PRKAA1, VAMP2, NOTCH1, GATA6, BCL2L10, MDM4, IFNG, ROS1, BDNF, IRF1, HADHB, STK11, GNA13, CDKN1B, PCBP1, TCF12, STIM1, ZAP70, NCOR1, PDLIM7, BCL2L1, TNFSF11, CCL2, GPS1, RAPGEF2, CARD11, GREM1, POMC, PBX1, VEGFA, JAK3, IGF1R, RET, FBN1, DR1, ITIH5, AR, SYK, RPS6KB1, CXCL5, NASP, NCAPG, MARF1, NARS1, MYLIP, JAK2, LDOC1, FOXP3, BMPR1A, TFEB, H2AX, PKD1, MAPK7, PIAS1, IFNAR1, TGFBR1, IFNGR1, EPAS1, BTK, CEMIP, PCK1, FYRD1, P2RX5

Column: mmc5.xlsx-TotalGO-Unnamed_44
Caption: Multimedia component 5
Genes (774): AURKB, UBE2N, IKBKB, AIFM3, HSPA1B, NAV3, GADD45A, CBL, KIDINS220, GATA3, TLR4, CORO1A, PA2G4, TAX1BP1, KIF26B, RAC1, MBD2, PEBP1, MUC1, ERBB3, CERS2, ITCH, CCNA2, DET1, DLC1, SERPINI1, HNF4A, PRDX6, PIAS1, UBE2C, SLC7A5, POMC, GJA1, SFPQ, ANG, MATR3, CDH5, CDK4, MAPK9, JUN, TNFSF12, BTK, TSPAN1, MSH2, GOLT1B, CYP2C8, CHUK, MECP2, RCOR1, IRS1, DEFB1, IGFBP2, CALCR, MXD1, PPP2R1B, MYLK, RRAS2, MSH3, GMNN, COL1A1, NR1H3, PRKACB, EGFR, HK2, ICAM1, GNAI3, HDAC1, PTEN, MASTL, SPRED2, CBX4, CCN2, NCOA3, LIN28A, ADAMTS9, SLC2A1, SLC1A2, NOX4, FGF7, CEBPB, WNT3A, MMP3, DND1, DAB2, HRAS, ERN1, KIT, WNT7A, SLC2A4, JAK2, RAB11FIP1, RBL2, MTHFR, KAT2B, NFYC, BRCA1, E2F5, MAP2K7, CSF1, CDK2, CREB1, RASSF1, PTGER4, SERPINE1, SMAD7, EDN1, TIMP3, GNAI2, SOCS1, CRKL, NCOA1, KDR, PIK3CD, ATG16L1, MAP3K5, MSC, HIF1A, EPHA2, FGF8, UBA7, PTK2B, RCAN1, CTNND1, BMPR2, PLAUR, TLR2, MCM3, ACSL4, LIN28B, PIK3CA, TAB2, MAD2L1, FEN1, KDM6B, MMP7, RHOB, ARNT, FADD, PTPN2, ARIH2, PHLPP2, PRKAB1, PDGFB, SOX9, IFIT2, ROCK1, BMP2, ID1, ITGB3, RPS6KA4, CCL5, ZIC3, TRAF3, IGFBP5, GDNF, NR0B1, MMP15, RNASEL, ARHGEF2, IL1B, CCN1, RIN2, KLF2, NR3C1, LRP6, SETD2, IL4, COL3A1, CXCL5, REST, S100B, FMOD, NCOR1, DKK3, NTRK2, LAMP1, EGR2, PRDX1, ANGPTL4, RPS7, SNAI1, RAF1, RELA, RAB1A, IL25, CDK1, CXCL12, ACVR1B, CDKN1B, WEE1, TWIST1, PLXNB1, CYP19A1, FGF2, JAG1, P2RX5, FOXC1, TRAPPC2, EN2, HPSE, RORA, MPL, ATF4, SMARCD1, AKT2, SUZ12, NAMPT, WNT4, CSF1R, ITGB1, METTL3, JADE1, CCNB1, AHR, PIKFYVE, CDX2, AXL, MAP3K7, NR2E1, GLI3, MET, ACTR2, FOXO3, ARF4, GPD1L, SCARB1, UQCRFS1, MAPK3, DKK1, CDC27, PTBP3, SELE, ETS1, ILK, PPIF, MTA1, KLF4, NR5A2, RND3, FBXW7, SYNCRIP, ANK3, TCF4, ARPC3, MMP9, CUL5, TRIM8, RASGRP1, LGALS9, TNFSF10, ALCAM, IRS2, DAPK3, TNF, MAPK7, QKI, APC, IL13, STAT1, ITGA6, TNFSF13B, PDLIM5, NOTCH3, NTF3, PTGS2, NDST1, CDC42, XIAP, PRKCZ, IGF1, PTK2, IL34, RET, SMO, SMAD1, FOXO4, VPS35L, PDCD10, GSK3B, NOS3, RHEB, IRF2, EP300, NCAM1, SLC1A1, HOXB8, DRD1, PPARG, HIPK1, ANXA2, RECK, KIF23, RHOA, MAP3K10, ABCB11, TRAF2, SRF, PDCD4, AR, IFNB1, HTR1B, ATG7, KCNH1, MCM8, BCL2L1, SDCBP, PDGFRB, SEMA4D, ALK, PTPN11, BMP7, CYLD, COL5A1, HMGXB4, WWP1, SNX6, TNFSF11, AKT1, GREM1, VDAC1, PDLIM7, MAPK8, ROBO1, EYA1, IGF2, TGFB2, DGUOK, BMAL1, PIK3CB, DPYSL2, BCAR1, XRCC5, SMAD5, PPARA, APP, L1CAM, HTR2C, MAP4K4, MEIS1, CCNT2, CLDN1, ZNF217, ATXN1, MFN2, PKD1, RAB10, SLC6A3, CCL1, DNAJC27, TGFB3, NOTCH1, LEF1, MGST2, TRIM68, TYMS, CYBB, PRKAR1A, PARD6A, INPP4B, PAK2, SIRT2, PDGFRA, FSCN1, CXCL2, TP63, FGB, ITPR1, MYCN, IMPA1, AGO4, PIK3C2A, HUWE1, RAB12, BTRC, LAMC1, KCNN4, MDM4, EGLN1, SIRT6, ACVR1C, HDAC6, SH3GL2, MMP1, E2F1, OLR1, RAB15, AMFR, IL6R, TCF12, CARM1, ERBB4, MAGI2, PRKAA1, CDC25A, NODAL, GCM1, CDKN1A, MYC, CAV1, LGR4, INPP5A, SFRP1, NPC1, FUT8, VEGFA, HNF4G, ATP5F1B, HOXB3, MEF2D, VPS4B, COMMD1, MEOX2, BCL11A, HMGCR, HDAC4, TXN2, CA2, PCNA, IFNG, MAPK14, BCL9, PLAT, ARHGAP5, LAMC2, CCNE2, PIAS3, TCF3, MMP2, SYK, SMAD2, DHFR, RAB5A, BIRC5, SNAI2, CCND2, TNIP2, PDE4B, PTPRD, ERCC2, PADI2, PRKD1, APOE, CCL22, WASF3, STAT3, ABL2, SOX4, ERBB2, EED, IRF1, SMAD4, FZD6, SAPCD2, RXRA, CD44, THBS1, JUND, LDLR, ANXA1, YWHAZ, CASP3, PSME3, ATG5, SOCS3, HMGB1, NRAS, TOPORS, HIF1AN, BMPR1A, RASAL2, TRIM32, DLL4, ZEB2, LIF, BCL6, FGFR3, DVL1, NASP, MMP14, PSMD10, ACSL1, PPM1K, MYO1D, PRKCH, GAPDH, KDM3A, ATG2B, TLR7, TRAF6, CACNB2, PTPN1, SKI, PBX1, PSMA3, CCNF, NBN, WWC1, IL6, RTN4, GLI1, PDIA3, STK4, BECN1, FGG, CDKN2A, HBP1, LLGL1, SFRP2, IKBKE, SP1, AGO2, CCND1, MTOR, HMGB2, PPP2R2A, SMARCA4, PODXL, EHD2, BRAP, LATS2, CXCL10, HOXB7, UBQLN1, TP53, INSIG1, RICTOR, MEF2C, SHC1, DAXX, SSX2IP, SIRT7, TIAM1, ANK2, NF1, CDKN2C, TMEM64, ARHGDIB, APOA5, NOD2, PPM1D, CYP7B1, IL12RB2, CCNE1, FOXA1, BTG2, IL17RB, SFRP4, NFAT5, TERT, CXCR2, MAP2K1, BID, HMGA1, RAPGEF2, ACKR3, MYD88, MMP16, STC2, EZH2, TTK, KIF1B, GNAI1, AXIN2, ZAP70, ABL1, NFKBIA, XPA, FRAT1, CPEB2, HES1, NANOG, MTA2, PSMD9, CEP41, NCAN, MGMT, IRF7, CDK16, PIK3R1, TUSC2, FGFR2, IQGAP1, MYADM, LOX, CXCL8, OSTF1, COPS5, SECISBP2, RPL11, STAT6, MLH1, TICAM1, GSTP1, AMOT, VAV3, ADAM9, SPRED1, TBK1, CACNB3, HMOX1, TRIB3, TP73, NR4A3, PAK1, IMPDH2, MDM2, ITGB8, TBXT, FZD7, MECOM, BMP6, NLRC5, PKN2, CD93, TP53BP2, ESRRA, ACTG1, TNFRSF10B, KSR1, XRCC2, STUB1, TNFAIP1, CEMIP, SRC, COTL1, TIMP1, SMAD3, BCL2L10, NCOR2, MACC1, BCL10, TSG101, MAP3K12, FAS, CKB, EGLN3, KLHL5, HNRNPA1, FKBP1B, E2F3, WT1, FLOT1, SPAG9, APOB, CTNNB1, IFNGR1, EGF, FASLG, CCL2, OXTR, FOXF2, STX1A, KLB, LRRC59, BCL2L11, IRAK1, LAMTOR5, CPEB1, RAP1B, MAP3K14, SRR, JMY, RPS6KB1, DOCK3, TRAF7, LRP1, CAMK2G, HOXB5, TNFAIP3, GATA6, VHL, FOXG1, KRAS, SMARCC1, TRIM11, AKT3, HNRNPU, IRF4, PTP4A3, PIM1, VAMP2, FGFR1, MAGEA2, TNFRSF12A, EEF2K, GPC3, IGF1R, SKP2, RAB27A, CCR6, LTF, SAMHD1, NR4A2, UBE2A, ADAM10, FGFRL1, CCL20, TRIM71, ANAPC1, ANP32A, TGFBR1, FGA, PIEZO1, SOD1, S100A9, NMI, KMT5A, RUNX1, MED13, PLK1, CNR1, APAF1, DTL, FMR1, TIMP2, NFIA, OLFM4, CYP2U1, PBX3, MRPL18, FLOT2, PRDX3, IL10, PRKG1, CBX7, FZD5, PATZ1, WNT1, RARB, SMURF1, SPI1, JAK3, UBE2I, ACVR1, YES1, SPHK1, PPM1A, DEK, STK11, PRKDC, ATM, KDM5B, CBR4, DDR1, COL4A2, NPAT, CADM1, RASA1, BNIP3, STAT5B, CAB39, ACLY, ID2, NFATC3, BAX, CAMK2D, JUNB, FOS, CDC14A, ZBTB4, UHRF1, PRKCB, TLR3, ARPC5, TFF1, TGFBR2, NKX3-1, SALL4, PKD2, SRGAP1, CD40, TERF1, PIK3CG, NFKB1

Column: mmc5.xlsx-TotalGO-Unnamed_45
Caption: Multimedia component 5
Genes (763): KDM4A, CCNE2, PRKCZ, IDH1, PLK1, ARHGAP5, FOXF2, DKK1, HSPA8, PRDX3, DOCK1, SRSF1, HLA-G, MYLK, MECOM, RORC, ERBB4, RELA, INSIG1, CSNK1A1, PIAS1, XRCC2, FGFR2, FOXP3, STAT6, COL4A2, SMAD3, BMPR2, TNFSF12, ACLY, DNMT3B, IFNB1, BTRC, GNA13, SNX19, FGFR1, HTR1B, SETD2, PTGER4, MAPK8, JAK2, ESR1, RAD21, HERC4, IMPDH1, IGF1R, FKBP1B, ELMO2, POLE3, SMURF1, SOX4, TLR3, USP13, CTBP1, PTK2, FMR1, TET1, FASLG, DVL1, MAP2K7, NKX3-1, ZEB2, PLAT, DYRK1A, RASA1, CD226, CA2, FOS, BRCA1, PLOD3, PTX3, MDM2, RAB12, MAP3K8, CTNNB1, KLF2, CDKN1A, RPIA, CREB1, LRP6, CDC42, ATXN1, RUNX1, ATG5, BMP2, CASP3, TGFB3, NEDD9, CBX7, ITCH, P2RX5, TRAF6, MTUS1, DACT3, S100B, JAK1, HMGA1, PRKD1, ARID4B, RERE, TPM1, PTPN11, IL4, CBL, MED13, BCL2L11, PSMD9, NTRK3, HSPA4, ADRB1, TNFAIP1, CEBPB, HNRNPU, SERPINE1, PDCD4, CHGA, PIAS3, HDAC9, STX1A, GRSF1, CDK3, CBLB, PIK3CD, COL1A2, FGG, PHLPP2, RARB, RET, IGF2BP2, MAPK9, BRMS1, WWP1, ITGA5, SKP2, NCSTN, HNF4A, PTEN, CENPF, OLFM4, UCP2, ITGA11, GAPDH, DOCK4, CCNT1, NFATC3, ENG, IGF1, ICAM1, CYP11B2, CDKN2B, KCNH1, MSH6, AKT1, CCN1, VEGFC, COMMD1, JADE1, WNT3A, MMP9, MEF2C, CTCF, STIM1, CDK2, HDAC6, NAA10, PIK3CG, FLOT1, CXCL10, TICAM1, HDAC4, MAP4K4, ACVR1C, MALT1, IFI27, CCNE1, ITPR1, PTPN9, LIN7C, ING4, TRIM24, TBPL1, SPRY4, CARD11, MAP3K9, MAZ, HSPA1B, TACSTD2, LAMC1, IL6, INPP5F, ATP4A, KIT, PMEPA1, TGIF2, BMAL1, GRB10, TLE4, NOD2, AMOT, SNCA, STAT5B, YOD1, STK11, COPS5, RPTOR, AIP, SMAD1, ROCK1, FBN2, IRF7, CCND2, S1PR1, NCAM1, GLI3, VMP1, CDK2AP1, CD44, NTF3, GADD45A, EPHA2, RAF1, SHC1, SAMHD1, PKD1, ITIH5, MYBL1, DRD1, ADAR, INPP5D, TP73, SFRP2, PIK3C2B, NANOG, TTK, KLF4, KIF1B, CD40, ANGPTL4, ADAM9, GSK3B, RAP1B, ISCU, CCNT2, TFAP2A, KDM5B, SOX9, MMP3, DAXX, PAK2, BECN1, SYT1, ADAM10, CPEB3, CAMK2D, BAX, SMO, IRAK1, IL12A, CDX2, RHOC, HOXA7, IL10, PRDX6, SCARB1, THBS1, CHEK1, CCL5, SNAI1, PARD6A, TF, NOTCH1, FOXO4, HPGD, GFRA3, ZAP70, CALCR, RASSF1, SPARC, SOCS1, ARIH2, LRP1, CUL2, RTN4, CASR, ELOVL1, MYC, TAB2, SMAD2, CYBB, JUNB, ACSL4, FOXP1, FEN1, IL33R, CAV1, DLL4, JPH2, EGFR, HECW2, RAB27A, NDRG2, IQGAP1, RAPGEF2, FOSL1, RDX, DMD, NCOR2, GOLT1B, PSMD10, PDGFC, CCL2, EGR2, GNAI2, LIN28A, ARHGEF2, TMEM64, PDGFRA, WNT4, BIK, FGFR3, LAMP1, ANK2, TCF7L1, MMP15, ARID2, ROBO1, NFKB1, GREM1, FZD7, MITF, AR, ID1, TSG101, DGUOK, IL18, PCNA, USP14, KRT5, PPIB, UBA7, METTL3, SSRP1, MTPN, MAP3K5, ATP5F1B, RAB14, ITGA6, MLH1, SLC1A1, LTF, PTPN1, TGFBR2, RHOA, STUB1, DLL1, SP1, EIF2S3, CDK6, SDC1, E2F2, RICTOR, ILK, HIF1AN, EIF3J, IL25, SPRED1, RHOB, PDGFRB, RNASEL, TRAF2, STAT3, CDK1, LAMTOR5, SLC2A1, CDH5, PIK3CB, FGB, EP300, ITGB8, PATZ1, KAT2B, PRKCE, MAP2K1, NET1, TCF7, BBC3, LIMK1, BCL2, HELLS, SEL1L, JAG1, PRKCH, LEF1, FOXC1, PTGS2, VIM, PRDM1, KDM3A, TNF, PDCD10, CEMIP, ITGA9, CADM1, LGR4, ABL1, ERCC8, FURIN, APOE, GATA6, IGFBP2, AKT2, TRAF3, SDCBP2, HDGF, CDK4, WNK1, GRIA2, FOXA1, PIK3C2A, PAK1, EGF, MPL, CSF1, OXTR, FAS, ZEB1, IRS1, ADCY6, EYA1, MEIS1, CCND1, SPRED2, RHEB, IFNG, CDK16, MAPK3, PIM1, PRKAB1, PPARA, MAP2K3, UBE2C, WNT7A, MYO1D, NUMB, GDNF, NR1H4, APAF1, CCR1, EDN1, PXDN, TSHZ3, PTK2B, SYK, INPP5A, NR1H3, TGFB2, CTHRC1, POU5F1, CHUK, DAPK1, CXCR4, JAK3, JUND, SDC4, RAB10, FADD, EPAS1, SMAD4, RUNX2, RPS6KA4, ADCY9, AHR, FASN, GNAI3, SMC1A, CASP8, MET, PDHA1, IGFBP5, MRE11, COL3A1, CXCR2, PRPS1, NR3C1, RAC1, SMARCA4, CAPNS1, ARHGAP26, E2F1, SIX2, MYCN, XRCC5, TNFSF13B, FZD5, RAD51, PPARG, GATA3, ARF4, ARID1A, NPNT, RPL11, STOML2, DTL, TP63, CDKN1B, PTPN2, AXIN2, ONECUT2, SLC22A3, APC, NCOA1, MDM4, NPC1, EEF2K, SMAD7, FGF2, IL1B, PER1, CBR4, PRKDC, POR, MCL1, APP, ATG16L1, MMP2, MAPK14, AMFR, DPYD, PSME3, PAX6, PKP4, APOB, POMC, CYP7A1, TNFRSF11A, WNT1, SOCS6, CLU, NF1, AURKB, GLI1, MYB, SRC, PA2G4, NOX4, ACTR2, PPIF, RXRA, IRF9, CCNB1, SRF, IMPDH2, FGA, GSTP1, ANXA2, PTP4A3, LEFTY2, JUN, PRKCD, E2F3, SALL4, COL5A2, NODAL, DUSP10, FGF8, PAM, WNT10A, LOX, THRB, RAN, MTA1, IGF2BP1, TLR7, IRF1, SFPQ, LIF, BIRC5, ERN1, PROX1, TGFB1, BTK, TRAK1, RASSF2, TOMM20, ANXA1, PRDX1, NBN, PICALM, PRKAR1A, HOXB3, H2AX, HOXA5, HNRNPD, GRB2, SYNCRIP, TLR4, TERF1, NASP, DAPK2, AGO2, TP53, MCAM, CCL7, WT1, MSH2, RPS6KB1, HIF1A, VAV3, MAPK7, ACTG1, TWF1, RYR3, VAMP2, IRS2, SOX2, PDGFB, UGT2B15, TIAM1, COTL1, PDGFA, FCGR2B, TGFBR1, DLC1, CDH2, ATF4, PODXL, UBR5, WEE1, NTN4, SLC6A3, HES1, HMGB2, POU4F2, CXCL8, RB1, SOD1, MAP4K3, RAB5A, NTRK2, NCAN, ETS2, ATR, STC2, SOX6, CARM1, IL13, TLR2, PDE7A, FBN1, PIK3R1, ATG7, ITGB3, PRKACB, AXL, DNMT3A, VEGFA, FOXO3, EZH2, SDCBP, BMI1, PPARGC1A, BGLAP, CREB5, OTUD7B, PROP1, CHRM1, CAMK2G, MBD2, ID2, IGF2, S100PBP, NRAS, SIRT2, PTPRF, HMGCR, S100A8, BCL2L2, ERBB2, FOXO1, TNFRSF10B, SNAI2, TNK2, KLF11, DPYSL2, SKI, CCNA2, SOX7, BMP1, MYD88, HOXC13, SPRY1, GDF5, TBXA2R, ARID3A, BNIP3, KDR, MTOR, SLIT3, MCM3, FMOD, OSTF1, HUWE1, TFPI, SPI1, HDAC8, HDAC2, ABCC2, PDE4B, LGALS9, PSMA3, MEN1, FBXW7, HOXB7, ULK1, BMP7, RGS2, KCNH2, RAD50, NDST1, TOPORS, TRAF4, TGM2, PEBP1, ATF3, DOCK3, TYMS, PIK3CA, NOTCH2, NLRC5, ATAD2, ACVR1, BUB1, E2F5, TERT, KRAS, SATB2, PAX8, FGF7, COL1A1, HOXB5, NOS3, BTG2, BIRC7, AGPAT2, TAB1, TIMP1, IKBKB, SIAH1, ABL2, ALDH5A1, ABCB1, STK4, MAP3K10, TWIST1, RAD23B, MAP3K7, CCR6, HMGB1, MEOX2, HRAS, TRAPPC2, SLC2A4, ATM

Column: mmc5.xlsx-TotalGO-Unnamed_46
Caption: Multimedia component 5
Genes (784): SIRT6, STAT5B, SFRP2, HOXB7, PIK3C2B, TFRC, NR1H4, BCL2, PTPN2, TCL1A, COPS6, SMAD3, CCNG2, RPS6KA4, HAL, TBPL1, UBE2C, HRAS, ULK1, DTL, FEN1, MEOX2, TFAP2A, YY1, MAP2K7, JUN, PPARA, IL4, HNRNPK, ACLY, ETS1, ID2, PAM, ABCC2, TGFBR2, BUB1, MAZ, NCOR1, TRAF6, NPC1, HOXA1, PCNA, STUB1, KIF1B, MDM4, EPAS1, RPS6KB1, BRPF3, FGFR2, KCNH1, CPT1A, BMP1, ATG5, CD68, RAB15, BCL11A, SLITRK1, PPP1CC, CA2, MEF2A, WNT3A, STAT1, NTN4, ATF6, CXCL8, RASSF5, FADD, NR0B1, TNF, DAB2, HOXC13, ZEB1, JUND, ROCK1, LRP1, BRCA2, SLC11A2, S100A8, RBBP4, SLC6A3, KLF4, CLCN3, TPM1, SRGAP2, PRKAR1A, BID, FHIT, MLH1, ANO1, PAX8, LAMC2, RHEB, IL12A, PRKDC, COL3A1, MCAM, TAF10, CCL5, AKT3, SMAD2, LDLR, NF1, FANCA, IRS2, RAC1, WWP1, NUMB, CD276, KRAS, IL1B, YWHAG, SMARCC1, NCOR2, TRAF2, SYK, KLF2, CERS2, IGF1, FOXE1, LAMP1, ARHGEF2, GNAI2, EGLN3, LDHA, P2RX5, AIP, CREB5, NTRK2, NANOG, SMAD7, BCL2L11, NFKB1, PDGFRA, RXRA, BIRC5, INSIG1, EP300, FOSL1, STK11, TP63, GPD1L, WNT1, HMGB1, PADI2, HDAC9, HK2, PIEZO1, SIVA1, APOB, ITGB3, RET, CCL7, DMD, STC2, HMGA2, MYLIP, PDCD10, XRCC5, SMO, PLAUR, ABCA1, HOXA7, MARCKS, ARHGDIB, FMR1, SOX7, PDIA3, PRDX6, CDX2, HAS2, MAP3K8, SIRT2, SMAD5, VSNL1, CTNNBIP1, SNAP25, PIK3R2, HTR3E, ERN1, MAGI2, CDKN2A, LOXL2, CTNND1, CEBPB, MAFB, HIF1AN, RAP1B, HTR2C, BSG, HDAC2, CCND2, ITCH, IL33R, BIRC7, GNA13, TNFSF13, BMPR2, HIF1A, POU2F1, CD151, JAK2, STMN1, PIK3C2A, HMGB2, ANG, TDG, IL18, IL10, BRCA1, NMI, DUSP1, CCND3, ACVR1C, FBXO8, TOMM20, SP1, CHGA, MMP2, CDKN1A, CADM1, PPP2R1B, FCGR2B, NEDD9, PHLPP1, SMAD1, HOXA10, ALOX5, CYBB, VDAC1, RASGRP1, ANGPTL1, NCKAP1, FGB, ESR1, CD40, TNFSF11, BAX, RAD52, CXCR2, PKD1, FGFR3, PTK2B, S100B, PROP1, CEMIP, GLI1, CYC1, PSAP, PIM1, ITGB1, CCNA1, SLIT3, SMC1A, TP53, SKP2, NOTCH1, KSR1, DDR1, POLE3, MSI2, REST, XRCC2, NCSTN, FURIN, PRKAA1, MMP16, PTK2, PAK2, HPGD, GMNN, NOX4, ABL1, TCF7, MAP2K1, IGF2BP3, WNT7A, SNAI1, CDK6, KIT, CCN2, ARHGAP19, FGF8, SERPINE1, CDK19, RYR3, DNMT3A, WT1, CDC42, TP53INP1, NBN, MSH6, HIPK3, IRF1, FOXP3, WNT4, DYRK1A, COXFA4, JADE1, EZH2, COL1A1, FASLG, DUSP10, JAK3, ANK2, RAPGEF2, LIN7C, NR1H3, RAB13, PEBP1, MEIS1, DNAJB11, SPAG9, IQGAP1, KIDINS220, ANXA1, ACTG1, NDST1, PATZ1, YES1, MMP14, ROBO1, CDK1, NFATC3, THRB, SOX9, FBN2, P4HB, TIMP1, EGLN1, RHOC, CCNE1, DAPK1, BDNF, BMAL1, RDX, SDC1, CTCF, IRF7, SMAD4, FGF7, PDGFA, EIF2S1, SOD2, CDK2AP1, PXDN, ARPC5, ATF4, DAPK2, PCBP2, SIAH1, ETS2, PTGS2, COL4A2, ITGA9, DOCK7, PIKFYVE, N4BP1, BMPR1B, SYT1, HUWE1, INPP4B, TLR2, CKB, EEF2K, DKK1, DAXX, TACC3, MGST2, DVL1, FOS, FOXO3, TICAM2, PIK3CB, AKT2, BMP7, TGM2, ATG4A, GREM1, SNCA, TRAF3, PPM1D, KDM5B, ZBTB4, DIRAS3, RUNX1, LEFTY2, RARB, CXCL12, RB1, HOXA9, CREB1, CHUK, FBN1, HSPA8, EDN1, GATM, STX1A, CACNB2, TCF3, NTRK3, AXL, MAPK8, SHC1, PRKACB, BMP2, TNFSF12, PRKD1, CCNT1, IL6, E2F2, IRS1, UBQLN1, NOS3, APC, INHBB, FOXA1, ERBB2, MTDH, OXTR, RAP2A, ITGA5, SOD1, GATA6, NFKBIA, NFIB, TF, AGO1, AHR, KLF15, PRKCZ, NAIP, MYD88, MAPK3, FUT8, IL13RA1, SEC24D, RICTOR, FASN, ATP5F1B, NLRC5, RTN4, TNFAIP3, KDM3A, CD44, TBXA2R, RORA, MYBL1, SLC2A4, IFNG, CASR, RHOA, TAB3, TRAK1, DGUOK, MDM2, RRAS2, ZFP36, PPARGC1A, JUNB, MATR3, TAF9B, SOX2, MMP15, NODAL, INPP5D, PBX1, EED, TNFRSF12A, HES1, PTPN9, CORO1A, NOTCH2, OSTF1, PTPRO, PDCD4, ERBIN, RAB12, SPRED2, PIAS1, PPIF, FZD5, XPA, PAK1, ACSL1, MTOR, COL1A2, STAT6, SETDB1, TGFA, JAK1, CCN1, PRKAB1, MRE11, MSH2, DUSP2, LAMTOR5, TGFB2, POR, ACVR1B, CCL1, GATA3, CCNB1, TIMP2, LDOC1, MAP3K7, ACKR3, BTG1, CSF1, PPARG, TRIM68, SLC1A1, DRD1, SMARCA4, TAB1, IMPDH1, MYO1D, PLXNB1, ICAM1, TNKS2, PROX1, RUNX3, FGA, PRKCD, TBK1, TGFB1, ARNT, ZEB2, CCND1, BCL9, HSPA1B, KLB, ILK, PICALM, DPYSL2, NFYC, ZNF217, CCNE2, KDM6B, FGFR1, APP, RAF1, IL11, RAN, UBE2I, PAX6, DNMT1, SAMHD1, TP73, TGFBR1, IGFBP5, RAB24, BECN1, VCAN, MEN1, NCOA1, HNRNPU, CNR1, GADD45A, IMPDH2, VAV3, IRF4, MAPK9, DLC1, CDC27, GPC3, STAT3, MED13, CDC25A, TACSTD2, CAV1, DEFB1, EEF1A2, AXIN2, SLCO1B1, S100A9, GJA1, DAPK3, GRB2, MAPK14, TSHZ3, BCAR1, IKBKB, CASP8, ANK3, YAP1, SREBF1, CDK4, CRTC1, AKT1, TIMP3, PLK1, ZAP70, HBP1, SETD2, LEF1, CHRM1, ARID1A, DET1, MAD2L1, TSG101, MAP3K10, BCL2L10, SHANK2, PLOD3, IL34, PIK3CA, CARD11, USP14, MAP3K5, ADAMTS9, GAPDH, LTF, KAT2B, RAB1A, VLDLR, HSPA4, CSNK1A1, SCAI, PIK3R1, FOXG1, GABARAPL1, FLOT1, IL13, SKI, DPYD, GNAI1, KRT5, CDKN2B, LIN28A, MMP3, RAB11FIP1, VIM, STAT5A, DOCK1, CD226, ADAM9, POSTN, COL4A1, KMT5A, CYLD, MYH9, TNFAIP1, ANLN, GSTP1, CPEB1, MYLK, PRKCE, TWIST1, CCNA2, RAB14, USP13, DNM1L, PDLIM7, MTHFR, ADAM10, RELA, TLR4, MEF2C, SPARC, RAB27A, CARM1, YWHAZ, CTBP1, TNFSF13B, CUL2, AGO2, CDKN1B, VEGFA, MYCN, TTK, MFN2, ATM, CXCR4, HMOX1, TERF1, PBX2, FGG, FAM91A1, HNRNPD, MTA1, SLC22A3, CTHRC1, KDR, FOXO4, MALT1, MPL, LHCGR, APOE, EGF, SFRP1, SPI1, GPS1, MAP3K1, CBL, ACTB, PDE4B, RHOB, AGTR1, PTMS, FZD6, ERBB3, LGR4, PGR, ATAD2, S1PR1, PKD2, SLC6A4, MECP2, MGMT, RAD51, ESRRA, VEGFC, CCL2, DERL1, PEA15, ADAR, HOXB8, ALK, LIMK1, CRKL, TYMS, NR4A2, TRIM71, AR, SRC, FOXO1, CCNF, EGFR, PIK3CD, SUFU, POU5F1, NABP1, CD93, ATG7, GLI3, ONECUT2, CDK3, ANGPTL4, CDK16, CTNNB1, ANXA2, CUL5, EHD2, HMGCR, RAB10, GSK3B, PTEN, ADAM12, MAPK7, PTCH1, E2F5, FZD3, PDGFB, SOCS4, MTA2, BNIP3, STK4, AMOT, CCR6, JCHAIN, SOCS1, INPP5J, MTSS1, PPP2R5E, IGF2, RBL2, SRF, IFNAR1, SNX6, PKP4, PRKCB, SPRY3, TICAM1, ISCU, NEDD4L, POU4F2, BNIP3L, LRP6, PDGFRB, SDCBP, ARL2, FZD7, XIAP, LLGL1

Column: mmc5.xlsx-TotalGO-Unnamed_47
Caption: Multimedia component 5
Genes (773): CYLD, STK11, MEIS1, BTK, DPYD, IRF7, JCHAIN, ZIC3, RPL11, SCARB1, KIT, ARID3A, SPRY2, LLGL1, BMPR2, PKD1, HDAC1, RBL2, TGFA, WWC1, PPIF, RPS6KA4, SPRY1, PRP4K, TACSTD2, MYD88, LIMK1, GRB10, HIF1A, HES1, PKIA, CIT, CYP7A1, CLTC, COL1A1, BTRC, CTCF, SEC24D, DKK1, CPT1A, TBK1, MDM2, FGF11, RAC1, NOTCH2, CD8A, SIRT2, TCF4, CREB1, FGFR2, SPDEF, PPARA, IFNB1, SPP1, HIPK3, MECOM, JAK3, PIK3CB, ZAP70, TWIST1, RDX, CXCR2, TRADD, CCR6, MAPK9, SIAH1, APOC3, TXN2, FGA, COMMD1, NBN, MCC, SAPCD2, SPHK1, PIKFYVE, SMAD7, MMP3, KAT2B, CHRM1, BCAR1, LAMC2, NF1, DAPK1, MAP3K7, CADM1, EIF4A1, IFT88, CXCL2, ABL1, TTK, IMPDH1, ABCC1, MAPK7, PRPS1, MBD2, PDGFRB, IGF2, ROCK1, NPC1, GREM1, LIN7C, ATG5, PPARGC1A, BMP1, CSF1R, SPARC, CCNE1, HMGA2, STUB1, JUNB, ESR2, MAPK8, IRS2, KDM2B, HOXB8, CTBP1, NCOA1, JUN, CSNK1A1, NAA10, WNK1, SREBF1, CLDN1, RXRA, GLI1, NEDD4L, PLAT, COTL1, CASP8AP2, EPHA5, NPAT, TNFAIP3, SMAD2, NASP, ZEB1, RECK, RAD50, RAB5A, FOXC1, ACTR2, GPD1, DPYSL2, PRMT5, SOX2, CDKN1B, PRDX6, COL4A1, CPEB4, STK4, H2AX, SLC31A1, PAK1, MAPK14, ALK, THRB, FCGR2B, AXIN2, EIF2S1, ID2, ARHGEF19, RET, CACNB3, GMNN, CBX7, FMR1, IMPA1, TREM2, CEBPB, HSPA8, MMP2, HIF3A, EGR2, DKK3, ARIH2, ELF4, AGO2, KLF4, CBL, CDK2, PTK2B, ANK3, DGUOK, SPAG9, MTA1, PTTG1, PKD2, DYRK2, ADRB1, IL12RB2, ARHGAP19, SOX6, SLC6A3, USF2, SFRP1, COX18, NEO1, ESRRA, PDGFA, FZD5, IQGAP1, WT1, DLL1, NFKBIA, ETV1, CXCL8, CCL2, TBXT, PLS1, FXN, RAB1A, MAP3K1, SHC1, MPL, VIM, DNMT3B, UBE2A, EYA1, NOTCH1, FOXO1, PTPN2, ATG16L1, ITGA6, FBXW7, PTCH1, SDC1, FGB, RPTOR, NOD2, IL17A, PRDX1, CLU, IRS1, MEOX2, NOX4, RHEB, FBN1, PRKDC, BNIP3, RGS2, GPC3, CBLB, SOX4, FZD7, GLI3, TGFBR2, IL1B, CDK6, KDM5B, NET1, TNFSF11, HOXA7, MSH3, MLH1, TGFB1, MECP2, APOB, ICOSLG, HAS2, ADAM12, KLF2, CCND1, PLK1, KRT5, INPP5J, CYP2U1, KLB, TCF7L1, DR1, ABCA1, PRKCH, PEBP1, PROX1, PRKCB, TNFRSF12A, EPHA2, PLOD3, LOX, RFX6, SPRED2, ANAPC16, PLAG1, SPI1, RAD23B, ACSL4, ATP4A, RPS6KB1, JPH2, ETS1, SLC2A1, MTOR, PSAP, RAB23, CASR, CD93, EI24, TICAM2, CPEB3, GNAI1, PAM, MGMT, APOE, WNT3A, CLCN3, MUC1, KREMEN2, RICTOR, RAP2A, NCAM1, LAMC1, MYADM, SNAI1, GATA3, RHOC, TLR7, MYO10, REST, HTR2C, KDR, CAMK2D, CCL22, RAPGEF2, PIK3C2B, DLL4, HSPA1B, HSF2, KRAS, PTPN11, IFI27, VPS18, STOML2, PICALM, AKT1, SP1, MMP16, ADCY9, PRKAA1, PTGS2, JAG1, HNF4A, EGFR, SNCG, FUT8, HMGB2, HNRNPU, SFRP2, IL18, NOTCH3, ERCC2, CCL7, CARD10, E2F1, CTNNB1, HMGB1, SMAD5, APP, LHCGR, METTL3, TERT, CARM1, PIAS1, OXTR, STAT5B, CCNT1, TACC3, ANG, VAC14, PAK2, SRF, GFRA3, TCF3, CDK4, RHOB, MSH6, MASTL, AR, ARID1A, MYH9, RAB11FIP2, TNFAIP1, FASLG, KCNH2, PLAU, NR0B1, ROBO1, SAP30L, PADI2, STC2, SKI, ITPR1, EIF4E, ANGPTL1, STAT3, P2RX5, FAF1, PPM1A, CHD4, MAP3K8, VHL, USP14, PBX1, GNAI3, FGG, CARHSP1, RUNX1, IL6, TIMP2, APOA5, SET, ANLN, IGFBP5, RAB10, NR3C1, ITGB3, SFPQ, DET1, STAT1, HNF4G, CCN2, TET3, TBPL1, NUMB, TNK2, UBA7, CXCL12, IGF2BP1, TFAP2A, UBE2N, ATF6, ARHGAP5, BIRC5, CEP41, GLUL, ITGA5, TLR2, GAPDH, NEFL, NTRK3, PKN2, CDKN1A, HMGA1, MATR3, BMF, MCL1, MEF2D, BTG2, RORA, HIVEP2, FOXP1, BCL9, PPARG, AHR, PDCD4, PDGFC, NRAS, HDAC2, PCNA, FEN1, ADAM10, RAP1B, ZFP36, CDKN2B, SOD1, LTF, PDE4B, NLRC5, TAF9B, PIK3CD, USP13, CNR1, ANXA1, CREG1, SYT1, SOCS3, UBR5, SNCA, TBXA2R, TRAF6, BMP7, CCDC88A, EGF, SOX9, TNFRSF11A, ARHGDIB, IRF4, BMP2, LAMTOR5, TAX1BP1, EDN1, PRKCD, IRAK1, TIAM1, MAP2K1, GNA13, LEF1, BTG1, THBS1, PIK3R1, TNF, BCL2L2, CCL20, CD40, RBL1, MMP15, CCL5, CD68, NOS3, CBR4, KIF1B, FOS, NKX3-1, ARID2, LRP6, ERBB4, TERF1, FMOD, DAXX, SALL4, GRB2, FOXP3, SMO, DACT3, CAV1, LGR4, BCL2L11, PGR, INPP5A, HRAS, GDNF, GJA1, ITGB1, TP53, DLC1, SDCBP2, SNAI2, RAF1, SDCBP, BCL2L1, HDAC6, EIF3A, MCM3, S100A9, ZNRF3, NODAL, BCL10, WNT4, FADD, TSHZ3, ACVR1, RORC, DDIT4, SNX19, ALCAM, LIF, ZEB2, SIRT6, DNMT1, CDKN2A, CD276, ATM, FOXO3, PRKAB1, ACVR1C, PTGER4, PIK3CG, JADE1, CDC14A, ARHGEF2, RBFOX2, PALS1, GATA6, MMP24, SNAP25, ATG7, GNAI2, FOSL1, TFRC, STIM1, DKK2, MAPK3, NDST1, SETD2, VEGFC, KCNH1, RELA, SEMA4D, BBC3, STAT6, HDAC4, SERPINH1, BCL2L10, ABCC2, RUNX3, GSK3B, CYP7B1, VAMP2, BID, PLAUR, HMGCR, CCN1, RTN4, MFN2, S1PR1, CD274, LAMP1, AXL, JAK2, CDK16, JUND, PSMD9, RASGRP1, RB1, DUSP1, TSG101, ERBB2, HOXB5, TP63, TNFSF10, KDM6B, SMAD4, CDC42, ATP5F1B, SYK, MYLIP, PRKCZ, PDGFRA, ATAD2, MT1M, TXNIP, EEF1A2, PTPRO, POU4F2, IFNG, PTK2, MAP3K10, MMP9, TGFBR1, AGO4, TAB2, NCKAP1, ACTB, TRAF3, INPP5D, PIM3, RAN, PDGFB, ITCH, PKNOX1, AKT2, CACNA1C, PIK3R2, PLXNB1, RAB14, PDLIM7, SULT2A1, LGALS9, FBXO11, BCL2, TFPI, CAB39, YWHAG, HERC4, CDKN2C, IL10, IKBKB, ACLY, SRC, CASP3, CDC7, PPP1CC, XRCC2, BDNF, TCF7, IFNGR1, ILF2, ICAM1, TRIB3, IL6R, NCSTN, BMP6, SRGAP2, ANAPC1, CTNND1, TGFB3, SUZ12, TLR3, NFKB1, IL4, YY1, HOXA5, KDM3A, CSF1, BRCA2, PRKD1, PTX3, PIK3CA, FOXO4, NANOG, MDM4, SRCIN1, CRKL, FGF2, TNIP2, MAP3K5, CKAP5, TGFB2, IMPDH2, FKBP1B, BMPR1A, CHUK, MAD2L1, PCK1, ANXA2, TRAF2, PSME3, BRD7, IL13, AURKB, NTRK2, SMAD3, GPM6B, GADD45A, FGF8, WNT1, CORO1A, TAB3, RAB12, PIM1, MITF, CD226, FOXN3, TUSC2, MTDH, RHO, BRAP, ULK1, TET1, TRAF4, BMAL1, FURIN, BRMS1, EED, NR4A3, BCL6, EP300, IL10RA, GPD1L, MAZ, NTF3, ESR1, ECM1, FGF7, NRP2, PTEN, RHOA, EGLN3, FLOT1, XRCC5, DVL1, RAD21, BAX, MET, HDAC8, CXCL10, MYB, POR, MAOA, MEF2C, RARB, SMAD1, CDK1, IRF1, SMURF1, GRIA2
